Gene lists read by software from the paper's tables and supplementary files (Rummagene). Names were converted to human gene symbols, whatever the organism studied; row order is not kept.

Genes (105): AARSD1 ABCF2 AFF1 AFG2A AKR1A1 ALDH9A1 ANAPC1 ANAPC16 ANAPC2 ANAPC4 ANAPC5 ANKHD1 AP3B1 BABAM2 BCAP31 BDP1 BICD2 BUB1B C1orf226 CAMKK2 CAMSAP1 CAMSAP2 CAPN2 CAT CCDC124 CCDC97 CDC23 CDC27 CFL2 CNBP CTTNBP2NL DCAF7 DCPS DDHD2 DNAJC7 DPYSL2 DYRK1A EAF1 ELP2 EPS15 ERC1 ERCC5 EXOSC1 FAM117B FAM53C FHL2 FN1 FZR1 GBF1 GLCCI1 HAUS2 HUWE1 KMT2D KRI1 LIG1 LNPEP LRBA LRRC47 MED18 MLLT3 NF1 NOS1AP NOTCH2 NSUN2 NTMT1 NUP35 PARN PCYT1A PEX19 PHB2 PHF6 PLBD2 PPM1G PPP1R2 PPP4R2 PPP6R1 PSMD5 RAD18 RALGAPA1 RFX7 RNF169 RRM1 RRM2 SCRIB SLC38A10 SRPK1 SUPT20H SUPT7L TANC1 TGM2 TIMELESS TOMM34 TONSL TRIM56 TRIP12 TRMT61B TROAP TSC1 TSC2 TTK VPS29 WDR47 WDR62 WDR70 XPO7
Column: 41598_2019_42990_MOESM3_ESM.xlsx-DYRK1A_HCIs-Guard_et_al_Interactomes
Caption: of which have not been reported as DYRK1A interacting proteins (Fig. 1C,D; Suppl. Table **S2**)  Supplemental Table 2

Genes (8): DCAF7 FAM117B FAM53C GLCCI1 RNF169 TRMT61B TROAP TSC1
Column: 41598_2019_42990_MOESM3_ESM.xlsx-DYRK1A_HCIs-Unnamed_1
Caption: of which have not been reported as DYRK1A interacting proteins (Fig. 1C,D; Suppl. Table **S2**)  Supplemental Table 2

Genes (25): ABCD3 CCDC8 CCNA2 CREBBP DCAF7 DYNLL1 DYNLL2 DYRK1A EP300 FAM117A FAM117B FAM53C FNTA FNTB GLCCI1 KIAA0232 LZTS2 PPP1R3F PRKAR1A RB1 RBL1 RBL2 RNF169 SIPA1L1 TROAP
Column: 41598_2019_42990_MOESM3_ESM.xlsx-DYRK1A_HCIs-Literature_Interactomes
Caption: of which have not been reported as DYRK1A interacting proteins (Fig. 1C,D; Suppl. Table **S2**)  Supplemental Table 2

Genes (11): DCHS1 GLCCI1 LZTS2 LZTS3 NUP107 NUP214 NUP98 POM121 RNF169 SEC16A TRMT61B
Column: 41598_2019_42990_MOESM3_ESM.xlsx-DYRK1A_HCIs-Unnamed_4
Caption: of which have not been reported as DYRK1A interacting proteins (Fig. 1C,D; Suppl. Table **S2**)  Supplemental Table 2

Paper: PMC6483993
